Paper: PMC11992597
Source: Rummagene, which extracts columns of genes from supplementary tables. Genes are given as human symbols even where the study used another organism, and not in the table's order.

Column: ALZ-21-e70130-s004.xlsx-Table_S3-Unnamed_2; ALZ-21-e70130-s004.xlsx-Table_S5-Unnamed_2
Genes (112): ABCA1, ABCA7, ABI3, ACE, ADAM10, ADAM17, ADAMTS1, ADAMTS4, AGRN, ALPK2, ANK3, ANKH, APH1B, APOE, APP, BCKDK, BIN1, BLNK, CASS4, CD2AP, CD33, CELF1, CLNK, CLU, CNN2, CNTNAP2, COX7C, CR1, CSTF1, CTSB, CTSH, CYB561, DOC2A, ECHDC3, EED, EPDR1, EPHA1, FAM171A2, FERMT2, FOXF1, GPR141, GRN, HAVCR2, HESX1, HLA-DQA1, HLA-DRB1, HS3ST5, ICA1, IDUA, IL34, INPP5D, IQCK, JAZF1, KAT8, KLF16, LILRA5, LILRB2, MAF, MAMSTR, MEF2C, MEIOSIN, MINDY2, MME, MS4A4A, MS4A6A, MYO15A, NCK2, NECTIN2, NYAP1, OARD1, OPLAH, PICALM, PILRA, PLCG2, PLEKHA1, PRDM7, PRKD3, PSMC3, PTK2B, RASGEF1C, RBCK1, RHOH, SCIMP, SEC61G, SHARPIN, SIGLEC11, SLC24A4, SLC2A4RG, SNX1, SORL1, SORT1, SPDYE3, SPI1, SPPL2A, TMEM106B, TMEM121, TNIP1, TPCN1, TREM2, TREML2, TSPAN14, TSPOAP1, UMAD1, UNC5CL, USP6NL, WDR12, WDR81, WNT3, WWOX, ZCWPW1, ZFP3, ZNF652

Column: ALZ-21-e70130-s004.xlsx-Table_S4-Unnamed_1
Genes (26): ABCA1, APOE, BIN1, CELF1, CLNK, CR1, CTSH, FAM171A2, FERMT2, GRN, HLA-DQA1, KLF16, MME, MS4A6A, NYAP1, PILRA, PRDM7, PSMC3, PTK2B, SEC61G, SPDYE3, SPI1, TMEM106B, WNT3, ZCWPW1, ZNF652
